Paper: PMC11147764
Gene lists read by software from the paper's tables and supplementary files (Rummagene). Names were converted to human gene symbols, whatever the organism studied; row order is not kept.

Column: 41375_2024_2258_MOESM1_ESM.docx-4-Mutations
Genes (26): ASXL1, BCOR, BCORL1, CUX1, DNMT3A, EZH2, FLT3, GATA2, IDH1, IDH2, JAK2, KRAS, NPM1, NRAS, PPM1D, RAD21, RUNX1, SETBP1, SF3B1, SRSF2, STAG2, TET2, TP53, U2AF1, WT1, ZRSR2

Column: 41375_2024_2258_MOESM1_ESM.docx-9-Mutations
Genes (6): ASXL1, DNMT3A, JAK2, PPM1D, TET2, TP53
